Source: Rummagene, which extracts columns of genes from supplementary tables. Genes are given as human symbols even where the study used another organism, and not in the table's order.

Genes (54): A2M, AGTR1, APBB1IP, ARPC2, ATP2A2, AUH, CBLB, CCM2, CLP1, CNTN4, CPE, CUL3, CYP20A1, EEF1E1, EPS15, FBXO8, FEZ2, FRAS1, FSTL1, GALC, GHR, ICAM3, IFI16, IL18BP, INPP5D, IQCC, KIF25, KLF11, KLHL20, KRT6A, LCA5, MRNIP, NAV2, PACSIN2, PARVG, PNPLA8, PRKAR1A, PTPRE, RAPGEF4, RPL22, RWDD1, SBF2, SERPINB5, SGK3, SLC2A10, SLC5A8, SP110, STARD13, TATDN3, TMEM237, TMEM79, VARS2, ZHX3, ZNF396
Column: or-41-05-2762.nxml--Symbol
Caption: were found between the methylation and expression data of type A and B thymomas (**Table III**)  Fifty-five common genes between the methylation and expression data of type A and B thymomasC5orf45FEZ2CPEAUHNAV2RAPGEF4BAT1KIF25FBXO8FSTL1GALCZHX3RPL22VARS2PTPRECYP20A1EPS15FRAS1KRT6ASERPINB5CBLBPRKAR1AATP2A2PNPLA8TMEM79EEF1E1LCA5ARPC2RWDD1STARD13KLF11ZNF396ALS2CR4IQCCCLP1TATDN3PACSIN2SGK3PARVGSLC5A8SLC2A10A2MINPP5DCUL3SP110IFI16CNTN4GHRICAM3CCM2APBB1IPSBF2KLHL20IL18BPAGTR1

Paper: PMC6448127
